Paper: PMC8416026
Source: Rummagene, which extracts columns of genes from supplementary tables. Genes are given as human symbols even where the study used another organism, and not in the table's order.

Column: elife-68918-fig1-data2.xlsx-Most_increased-Gene_ID
Caption: II-specific subunits were not detected by mass spectrometry (Figure 1F–H, Figure 1—figure supplement 1E, **Figure 1—source data 2**)  Mass spectrometry data for chromatin purified from ΔIgG and ΔH1 metaphase sperm chromosomes
Genes (15): SMC2, SUPT16H, NCAPD2, MCM5, SMC4, TOP2A, SMARCA5, NCAPH, MCM7, SGO1, SSRP1, H1-3, MDC1, FANCI, NCAPG

Column: elife-68918-fig1-data2.xlsx-Most_Decreased-Gene_ID
Genes (14): DDB1, PHB1, TOPBP1, RUVBL1, H1-8, HELLS, RAN, RIF1, DDX6, BRWD3, KPNB1, NUP98, CSE1L, PABPC1
